Paper: PMC10694158
Gene lists read by software from the paper's tables and supplementary files (Rummagene). Names were converted to human gene symbols, whatever the organism studied; row order is not kept.

Column: 41598_2023_48574_MOESM1_ESM.docx-2-HGNC_ID_gene; 41598_2023_48574_MOESM1_ESM.docx-2-Approved_symbol
Caption: channel-encoding genes from the HUGO Gene Nomenclature Committee (HGNC) portal24, as shown in Table **S1**  Supplementary Information
Genes (43): CACNA1A, CACNA1B, CACNA1C, CACNA1D, CACNA1E, CACNA1F, CACNA1G, CACNA1H, CACNA1I, CACNA1S, CACNA2D1, CACNA2D2, CACNA2D3, CACNA2D4, CACNB1, CACNB2, CACNB3, CACNB4, CACNG1, CACNG2, CACNG3, CACNG4, CACNG5, CACNG6, CACNG7, CACNG8, CATSPER1, CATSPER2, CATSPER3, CATSPER4, CATSPERB, CATSPERD, CATSPERE, CATSPERG, CATSPERZ, ITPR1, ITPR2, ITPR3, RYR1, RYR2, RYR3, TPCN1, TPCN2
